Paper: PMC8342620
Source: Rummagene, which extracts columns of genes from supplementary tables. Genes are given as human symbols even where the study used another organism, and not in the table's order.

Column: 41598_2021_95447_MOESM2_ESM.xlsx-ST_3-Unnamed_2; 41598_2021_95447_MOESM2_ESM.xlsx-ST_6-Supplementary_Table_6_Loss-of-function_analysis_results
Caption: ASD-associated SNPs (p < 5 × **1**)  Supplementary Tables
Genes (88): ADGRV1 AS3MT BAG6 BORCS7 BTN2A2 BTN3A1 COA8 CSNK2B DDHD2 DHX38 DLST ENAH ENOX1 FADS1 FADS2 FLOT1 FTCDNL1 GALNT10 GNL3 HLA-C HLA-DMA HLA-DMB HLA-DQB1 HLA-DRB1 HLA-F IGSF9B INA ITIH4 KLC1 LMAN2L LY6G5C MCTP1 MDC1 MPHOSPH9 NAGA NDRG4 NDUFA6 NEK4 NMB NOTCH4 NT5DC2 OGFOD2 OR2B8 PBX1 PBX4 PCCB PCDH15 PCNX1 PDE10A PGBD1 PHACTR3 PPP1R16B PTK6 RCCD1 RERE RFT1 RPS6KL1 RTN1 SF3B1 SHISA9 SLC30A9 SLC68A1 SMDT1 SNX19 SRR STAB1 STIMATE STK38 TAP1 TAP2 TBL1X TCF19 TDRD9 THOC7 TMEM219 TRIM26 TRMT61A TSNARE1 TYW5 VARS2 VWA7 WBP1L WDR73 ZKSCAN7 ZNF391 ZSCAN23 ZSCAN26 ZSCAN31

Column: 41598_2021_95447_MOESM2_ESM.xlsx-ST_4-Unnamed_13
Caption: ASD-associated SNPs (p < 5 × **1**)  Supplementary Tables
Genes (18): AS3MT BTN2A2 DDHD2 FADS1 FTCDNL1 GALNT10 HLA-DMA ITIH4 PCCB PCNX1 RFT1 RPS6KL1 SF3B1 SNX19 THOC7 WDR73 ZNF391 ZSCAN31

Column: 41598_2021_95447_MOESM2_ESM.xlsx-ST_4-Unnamed_14
Caption: ASD-associated SNPs (p < 5 × **1**)  Supplementary Tables
Genes (15): BTN3A1 DDHD2 DLST FTCDNL1 HLA-DMB MCTP1 NMB PCCB PCNX1 SF3B1 SNX19 TAP2 TBL1X VARS2 ZNF391

Column: 41598_2021_95447_MOESM2_ESM.xlsx-ST_9-Supplementary_Table_9_ASD-associated_PPIs_in_fetal_and_adult_cortical_tissues
Caption: ASD-associated SNPs (p < 5 × **1**)  Supplementary Tables
Genes (27): AS3MT BORCS7 FADS1 FTCDNL1 GNL3 HLA-C HLA-DMA HLA-DMB HLA-DQB1 HLA-DRB1 KLC1 LY6G5C MPHOSPH9 NDRG4 NDUFA6 NT5DC2 SF3B1 STIMATE TAP2 TCF19 THOC7 TRIM26 VARS2 WBP1L ZKSCAN7 ZSCAN23 ZSCAN31

Column: 41598_2021_95447_MOESM2_ESM.xlsx-ST_9-Unnamed_1
Caption: ASD-associated SNPs (p < 5 × **1**)  Supplementary Tables
Genes (26): AS3MT BORCS7 COA8 DHX38 FADS2 GNL3 HLA-C HLA-DMA HLA-DQB1 HLA-DRB1 HLA-F ITIH4 NEK4 PGBD1 RTN1 SLC68A1 STAB1 STIMATE TAP1 TAP2 TBL1X TCF19 TYW5 VWA7 ZKSCAN7 ZSCAN23
